Paper: PMC12701936
Source: Rummagene, which extracts columns of genes from supplementary tables. Genes are given as human symbols even where the study used another organism, and not in the table's order.

Column: sj-docx-1-cix-10.1177_11769351251401330.docx-2-No
Genes (8): C12orf57, C3, C6, C5, C4A, C2, C7, C9

Column: sj-docx-1-cix-10.1177_11769351251401330.docx-5-No
Genes (11): C6, BBS9, C3, C7, C2, C9, PLAC8, C4A, C12orf57, C5, SUPT20H
